Paper: PMC6927754
Source: Rummagene, which extracts columns of genes from supplementary tables. Genes are given as human symbols even where the study used another organism, and not in the table's order.

Column: elife-50223-supp1.xlsx-Negatively_selected_hits-Zeng_et_al_Supplementary_Table_1_Selected_hits_from_the_erlotinib_resistance_CRISPR_screen
Caption: caused sensitization to erlotinib in HCC827 cell line (Figure 1E, Figure 1—figure supplement 1D, **Supplementary file 1**)  Selected hits from the erlotinib resistance CRISPR-Cas9 screen.A threshold of RSA ≤ −3 and Q1 z-score ≤ −1 generated a list of 122 genes whose loss sensitized HCC827 cells to erlotinib treatment. A threshold of RSA ≤ −3 and Q3 z-score ≥1 generated a list of 171 genes whose loss conferred resistance to erlotinib in HCC827 cells
Genes (121): ADNP AFAP1L2 AFDN AHSP AMACR AP3D1 ARF1 ARHGEF18 ARPC3 ASXL1 B3GALT6 BCAR1 BCAS4 BLNK C6orf47 CAMK2N1 CLSPN COPE CPS1 CRKL CTSH CYP4V2 DEAF1 DFFA DHRSX DKK1 DNAJC5 DNAL4 EIF6 ELOVL1 ENHO EP300 EXT1 FANK1 FER FGFR1 FHIP1B FRS2 GCLC GLCE GLYR1 GNA13 GNB2 GSS GTF2H5 GZF1 HAS1 HS2ST1 ICAM5 ICE1 IGFBP7 ISOC2 ITGAV IYD KDSR KLHDC9 KSR1 LPAR2 LRRC10B MAN2A2 MAS1 MMUT MORC2 MOSPD3 MUC12 MUC6 NCKAP1 NDST1 NFATC2 NNAT NR0B2 PARD6B PATJ PCDH11Y PDS5B PGM1 PIK3CB PKN2 PM20D2 PPCS RAB5IF RASSF2 RB1CC1 RETREG2 RGS2 RHOA RIC8A RPS6KA1 SACM1L SAR1A SCGB2A1 SCRIB SEC61B SIAE SLPI SP5 SPAG6 SPTLC1 STRAP TADA2B TAF5L TASOR TCFL5 TEAD1 TEKT2 TGIF2-RAB5IF TJP1 TM9SF2 TM9SF3 TMEM121B TMEM140 TMEM203 UBE3B UGDH USP22 VCL WASF2 WDR7 WNT7B YAP1 ZNF319

Column: elife-50223-supp1.xlsx-Positively_selected_hits-Zeng_et_al_Supplementary_Table_1_Selected_hits_from_the_erlotinib_resistance_CRISPR_screen; elife-50223-supp2.xlsx-Positively_selected_hits-symbol
Genes (171): ABHD8 ABLIM3 ACIN1 ACRBP AMBRA1 ARID4B ARIH2 ARMCX6 ATP2C1 ATP5ME AWAT2 BAP1 BCL2L2-PABPN1 BLNK BTAF1 C7orf33 CAGE1 CALM2 CBR1 CBX3 CCDC136 CCNYL1 CD248 CD300LF CEBPZ CHD8 CIC CLK3 CPD CSK CSMD3 CTDSPL2 CTNNA1 CTNND1 CUL5 CYRIB DCTN4 DDA1 DDHD1 DDIT4 DLK1 DMAC2 DNAJB6 DPP9 DSTN EDDM3A EIF4E2 EPHA4 ERI1 ETS1 FAR2 FBXW11 FBXW7 FCGR2A FGF13 FHL2 FMC1-LUC7L2 FOXA1 FSTL1 FURIN GMPR2 GPRIN3 H2AC13 H2AC14 HDAC8 HECW2 HSPA14 IL25 KCTD5 KCTD9 KEAP1 KRT8 KRTAP10-2 KRTAP19-4 LAMTOR2 LCMT1 LDAF1 LRATD2 LZTR1 MBNL1 MDP1 ME2 MED16 MED24 MIPOL1 MYL12B MYOCD NEUROD4 NF1 NF2 NIPAL4 NKX2-1 NME4 NRK NUDCD3 NUTM2D PACS2 PARP2 PC PCBD1 PCBP2 PCDHA7 PDCD10 PDK3 PEX6 PIGH PIP4K2B POLE3 POTEG PPM1A PPM1B PPP1R13B PPP2R5C PRR32 PSIP1 PTEN RAB35 RBM23 REXO4 RHPN1 RIN1 RNF19B RNF7 ROCK2 RTL5 SAV1 SDR39U1 SENP8 SERBP1 SHB SLC13A4 SLC35A1 SLC35A5 SLC4A2 SLC6A1 SLC7A7 SMARCA4 SMG7 SMLR1 SOCS5 SPANXA1 SPANXA2 SPON2 SPRED2 SPRY2 STARD3 TAX1BP3 TIA1 TIPARP TMEM204 TNNT3 TOR1A TPPP2 TRAF2 TRAF3 TRIM33 TRPS1 TSC1 TSC2 TXNDC17 TXNRD1 UBE2F UBE2N USP13 XPO4 ZBED6 ZBTB43 ZC2HC1A ZC3H14 ZNF800 ZZZ3

Column: elife-50223-supp2.xlsx-Negatively_selected_hits-symbol
Caption: This analysis identified 35 genes, the inactivation of which caused sensitization to erlotinib in HCC8**2**  Individual sgRNAs and log2 fold change for selected hits.Individual sgRNA target sequences and their respective log2 fold change based on the comparison of sgRNA abundance in the erlotinib-treated versus DMSO-treated cell population were listed in this table
Genes (122): ADNP AFAP1L2 AFDN AHSP AMACR AP3D1 ARF1 ARHGEF18 ARPC3 ASXL1 B3GALT6 BCAR1 BCAS4 BLNK C6orf47 CAMK2N1 CLSPN COPE CPS1 CRKL CTSH CYP4V2 DEAF1 DFFA DHRSX DKK1 DNAJC5 DNAL4 EIF6 ELOVL1 ENHO EP300 EXT1 EZH1 FANK1 FER FGFR1 FHIP1B FRS2 GCLC GLCE GLYR1 GNA13 GNB2 GSS GTF2H5 GZF1 HAS1 HS2ST1 ICAM5 ICE1 IGFBP7 ISOC2 ITGAV IYD KDSR KLHDC9 KSR1 LPAR2 LRRC10B MAN2A2 MAS1 MMUT MORC2 MOSPD3 MUC12 MUC6 NCKAP1 NDST1 NFATC2 NNAT NR0B2 PARD6B PATJ PCDH11Y PDS5B PGM1 PIK3CB PKN2 PM20D2 PPCS RAB5IF RASSF2 RB1CC1 RETREG2 RGS2 RHOA RIC8A RPS6KA1 SACM1L SAR1A SCGB2A1 SCRIB SEC61B SIAE SLPI SP5 SPAG6 SPTLC1 STRAP TADA2B TAF5L TASOR TCFL5 TEAD1 TEKT2 TGIF2-RAB5IF TJP1 TM9SF2 TM9SF3 TMEM121B TMEM140 TMEM203 UBE3B UGDH USP22 VCL WASF2 WDR7 WNT7B YAP1 ZNF319
